Source: Rummagene, which extracts columns of genes from supplementary tables. Genes are given as human symbols even where the study used another organism, and not in the table's order.

Genes (16): EGF, TGFB2, TGFB1, FGF1, BMP4, HBEGF, FGF2, NRG1, BMP2, TGFA, GDF15, EREG, TGFB3, INHBA, FGF5, AREG
Column: CAM4-14-e71345-s002.docx-0-Supplementary_Table_2_The_different_receptor-ligand_pairs_between_LEMS_and_macrophages_3

Genes (94): TFF3, TGM2, UBE2S, EREG, ANXA1, PGC, S100A9, ATP1B1, DMBT1, TUBA1B, CYP3A5, KRT18, VMP1, UBE2C, PRAP1, FYB1, AREG, IFITM3, MGST1, APOA1, TFF1, TNC, MUC1, SYTL2, THBS1, DUSP1, ANKRD36C, CD81, TFF2, CD9, KRT7, PLAU, TIMP3, CAPN8, PIGR, MUC5AC, PCSK1N, SULT1C2, REG4, GUCA2B, LYPD3, IGFBP6, CAV1, FAM3C, STMN1, MDM2, LYZ, SNCG, ELF3, MT-ND3, YBX3, TMC5, LYPD2, ATP5F1B, GAPDH, FTL, UPK3B, CEACAM6, MGP, VIM, IGFBP3, C3, FOLR1, CLDN18, CTSD, LGALS1, DCBLD2, IGFBP7, MT2A, LDHB, CTSE, HMGA1, KRT17, COMP, FN1, SLPI, KLK6, ABCC3, ADIRF, APOE, RIMKLB, PEG10, REG1A, IQGAP2, S100A4, CPM, OLFM4, S100A2, ITLN1, FTH1, CEACAM5, SRGN, AKR1C2, CD24
Column: CAM4-14-e71345-s004.docx-0-Supplementary_Table_3_Top_100_differentially_expressed_genes_identified_by_pseudotemporal_trajectory_analysis; CAM4-14-e71345-s004.docx-0-Supplementary_Table_3_Top_100_differentially_expressed_genes_identified_by_pseudotemporal_trajectory_analysis_3

Paper: PMC12579899
